Paper: PMC10165825 (part 1 of 3)
Source: Rummagene, which extracts columns of genes from supplementary tables. Genes are given as human symbols even where the study used another organism, and not in the table's order.

Column: 13046_2023_2674_MOESM1_ESM.xlsx-Supplementary_Table_S4-Supplementary_Table_S4_TF_amplification_frequencies_in_TCGA_LUSC
Caption: about the individual patient HBECs used in the study is outlined in Supplementary Table S**1**  Additional file 1: Supplementary Table S1. HBEC patient info. Supplementary Table S2. siRNA information. Supplementary Table S3. ChIP-qPCR primers. Supplementary Table S4. TF amplification frequencies in TCGA LUSC. Supplementary Table S5. TF overexpression in TCGA LUSC compared to normal samples. Supplementary Table S6. Top enriched TFs by BART and ChEA3 among the top 500 genes upreguatled with histological grades (BART results were ranked by Irwin Hall p-value. ChEA3 results were ranked by the MeanRank results). Supplementary Table S7. Differential expression results for the TEAD-TP63 directly regulated genes. Supplementary Table S8. Differential expression results for the MHC II genes (shown in Figure 5C) by progression status in PML datasets
Genes (2179): ERG, SAMD11, HDAC1, TCEAL5, TP53BP1, TBX6, RBPMS, ZNF695, TRAK2, TGFB1I1, ZNF831, ZNF701, LDB2, RUNX1T1, CREBBP, ETS2, MYOCD, HOXD9, CTCFL, SUV39H1, ZNF335, PPID, APEX1, MCIDAS, KDM3B, RXRB, ZBTB14, ZSCAN5B, GSC2, MORF4L1, ZBTB39, KLF10, MBD1, ZNF552, CHAF1B, DAPK3, E2F5, NOTO, FOXS1, KDM1B, FOXO3, LRRFIP2, SIM2, PPIE, MED6, SACK1G, SRC, CTBP1, SP5, LPIN2, BIRC5, DNAJB1, CDIP1, ERBB4, TRIM8, RALGAPA1, S100A8, DPPA2, RFX5, HMGB3, ZMYM2, SRCAP, ZNF628, ARNT, NPM3, CENPB, HCFC1, ZNF286A, AURKAIP1, BRD7, THRA, ZNF710, HMG20A, HELT, SUPT6H, VAX2, HDAC8, WWP1, SP4, PUF60, CHD4, MAFF, ZNF726, ZNF835, EFCAB6, LHX9, ZKSCAN4, SUDS3, ZNF491, ZNF561, SAP130, HBP1, FGFR2, PRDM8, KIAA1549, IRF6, DLX3, ZFP28, GSK3B, BRF2, ZFP30, ZBTB5, ZXDC, MED9, THAP9, EVX2, CECR2, ZNF785, NRG1, MYCBP, ZIC5, PRPF6, SOX7, ZBTB18, BUD31, ZNF624, WBP2NL, MBD2, DMRTC2, HLF, HIVEP3, JUND, ZNF763, SLC30A9, GSX1, YEATS4, ZNF569, RSF1, DHX36, ZNF865, ZNF711, ZNF485, ZNF440, TRIP6, ZNF668, ZNF816, MSC, TRIP13, KLF5, FOXD2, URI1, ZNF180, GFI1, TBX10, MED21, JAK2, ZNF124, NUP62, NHLH2, RAD21, NEUROD2, ZNF580, PLAGL2, ISL1, THAP2, MYT1, LEF1, BIRC2, NOD2, BMI1, ZNF30, DPF3, DDX17, YEATS2, CHCHD3, NCOA7, ZNF699, HOXA2, ZNF251, MED30, RFX8, ZBTB45, ZNF678, ZNF362, BHLHA15, ZNF560, KDM4E, HSF2, DACT1, HAT1, ZFP1, NKX1-2, NR5A2, SUFU, GLIS2, POU6F2, LGALS12, PAF1, YBX1, PAX2, ZNF622, INO80B, ZNF639, KAT8, ZNF672, RBBP7, PELI1, POU3F1, ZFPM2, SETDB1, NKRF, FOXA3, ZNF320, RBPJL, DMRTC1, BRMS1, DMRTB1, ZHX3, ZNF479, H1-3, ASH1L, ZNF607, RFX4, ZNF189, ZNF418, ZNF584, VGLL1, VDR, ZHX2, TFE3, ADNP2, FGF2, HIC2, TNP1, ZNF776, SMARCB1, FOXL2, BARHL2, ZNF90, IKZF2, SAV1, NDUFA13, NFKB2, ATXN7L3, ZNF608, NR2E1, ZNF345, ZNF444, RBM15, MAZ, PPARD, ZNF341, PITX2, TDP2, ZNF70, PRMT7, ZNF540, WNT4, HOXC11, NUDT5, ZNF385A, ZNF350, IKZF5, TERB1, CDK5RAP3, ELF3, KMT2E, TADA2B, LIN54, NFATC2, MED15, PRMT6, HLTF, ZNF792, HES5, NELFB, HMGB1, NPAS2, NR2E3, AKNA, ETV2, PEG3, GTF2B, ZNF578, CEBPG, SOX1, PIN1, ZNF614, GCFC2, COMMD1, DPF1, USF2, YBX3, ZBED1, DRAP1, SNAI2, AHCTF1, TOP1MT, TCF3, NKX2-8, VAX1, SPI1, ZSCAN16, IRX2, IKZF3, CDC5L, NCOA1, COPS2, ATOH1, MTF1, AFF1, MEF2B, ZNF423, MECP2, KDM6B, YAP1, ZNF273, CPEB1, ELF2, HOXD8, ASCL4, DBP, RB1, EED, ZNF774, SATB2, ANP32D, HMBOX1, SSX5, ZNF841, ZNF510, ZNF85, ZNF492, ZNF680, ZBTB24, PIAS1, ZNF707, ZBTB7A, TFB2M, ZMYM5, ZNF653, GTF2A1L, SUPT20H, PRDM9, BRIP1, ZNF333, YY1AP1, ZXDB, ZMYND11, DMRTA2, MAML2, SUZ12, CCAR2, FBXW7, LPIN3, RBFOX2, SLC26A3, KLF1, BATF3, ZNF461, SPDEF, NR2F1, PRMT1, CNOT3, HDAC9, XPA, MKX, ZNF43, SETD1B, ZNF18, KLF2, HEYL, PLRG1, TRIM37, PHF5A, ZSCAN9, ATAD2, ZNF649, NFIL3, ZNF648, ZFP69B, GTF2E1, GLIS3, TTF1, THYN1, PAX6, ANHX, PCGF1, MED16, CENPF, MNDA, ARID3B, FOXI3, RBM14, GATA2, ZNF713, MED24, STAT2, SOX9, MLXIP, SNW1, TRIM25, ACTN4, PBX1, CSDC2, ZNF708, ZFP69, EID1, RBBP5, ARID5B, WT1, ZNF706, CBX7, HSFX2, ICE1, HOPX, SSX7, NSD2, LOXL3, ENY2, ESR2, NACA2, ZNF22, WWTR1, GATA1, ESRRB, PRDM1, SAP30BP, EAPP, HOXD3, TSHZ3, TRIM16, COPRS, CNOT11, PDX1, EHMT1, STK3, ING4, ZNF518A, ARID4B, CNOT10, ZNF513, ZNF140, THAP8, CCNT1, CDK13, THAP10, H1-4, MED1, ZNF718, TBR1, ZNF727, ZNF564, TRIP4, SOX6, SHOX2, ZNF878, PSPC1, HSF4, HIVEP2, SNIP1, ZNF100, RAI1, PURA, FOXK1, CREB3, TXNIP, PATZ1, ZBTB32, ELL3, MAML3, KDM5C, NONO, KLF7, BRD1, BPTF, PKNOX2, TEF, CNOT2, DLX1, NKX3-2, ALYREF, VEGFA, TRIB3, ASCL5, E2F1, E2F4, ZNF860, HEXIM2, ILF2, SIX3, FOXD4L6, ZNF347, SMYD2, SKOR1, HDAC5, ZNF425, ZNF521, NPAT, ZNF79, ATF1, ANKRA2, ZNF34, TRADD, CHD1L, MEIS2, IRF3, TAF1B, MBD3L2, ZNF354B, EHMT2, FOSL1, NFKBIB, SFRP4, ZNF225, MED25, IRF5, OVOL2, NEUROD1, JUP, ZNF737, DMAP1, ETV1, SETSIP, ZBTB42, HMX3, HDAC10, SON, RAP2C, NFYC, BTF3, ZBTB8A, CUX1, ZKSCAN8, MED13L, CSRP3, ZFP41, ZNF283, ZNF800, CCDC88A, ZNF646, ELANE, HOXD4, BHLHE22, DPF2, RBX1, RPTOR, TFB1M, ZNF823, CBX5, CCAR1, PFDN5, ZNF181, ZNF197, ZNF398, AIP, NFIX, MBD3L1, PYGO2, TSC22D4, BRD8, S100A9, TBX3, FEZF1, L3MBTL1, ZNF324B, DCAF6, WTIP, ZSCAN26, TOPORS, ZFP3, RNF10, ZNF787, ZNF514, RAN, ZNF721, ZNF512, NOTCH3, ZBTB43, CIZ1, ZNF408, MAFA, ZNF284, DUXA, ZNF211, LMX1A, LGALS9, TBL1X, BCAS3, SPIB, GRHL2, NCOR1, NFIA, ZNF761, RFX3, FOXD4, ZNF397, SND1, ZNF80, HNRNPD, USF1, NRBF2, DTX1, MUC1, CGGBP1, RXRG, SALL3, ECD, AEBP2, ERCC2, MAFK, YY2, ELK4, ZNF343, GCM1, SMURF2, POU3F3, SALL2, KLF17, WIZ, PGR, SCRT1, XRCC6, ZNF836, HOXA9, ZSCAN20, NANOGNB, ZNF780A, MIER2, ASF1B, PRMT2, ZNF226, ASXL1, ZNF688, NSD1, SETBP1, ZNF410, TP73, SMYD1, ZNF638, DDX5, ZNF322, ZNF449, ZNF157, HEXIM1, TAF3, MAFG, PROX1, JARID2, DDX1, PCGF3, VSX1, SMARCD2, FIZ1, SOX11, ZBTB38, DNAJC1, ZNF98, ZNF570, ZNF611, ZNF205, TBX4, TAF1L, CBFA2T2, LITAF, SS18L1, ZNF155, ZNF32, PRDM12, GATA3, ZNF318, SOX18, ZNF84, CDK12, ZNF594, ZNF581, FOXG1, PURB, CDK5R1, SUPT16H, TERF2, ZNF268, BCL10, HOXA11, ZNF419, SHOX, SSX3, CENPT, KMT5C, ZNF324, AJUBA, POU1F1, TNKS, NOL11, ZNF331, ZNF430, HOXD12, THAP11, YWHAB, DLX5, NFE2, HCLS1, KLF14, PER2, SIAH2, ZNF14, NMI, KLF11, BAZ2B, CTH, CRX, ZIC2, OGT, ZGPAT, BRWD1, ZNF3, PLK3, LEO1, RPAP2, ITGB3BP, ANXA4, ONECUT3, UTF1, ZNF280A, ZNF177, ID4, SNAPC2, MLXIPL, SOX13, ZNF165, SNAPC5, SSX4B, LMX1B, ZNF329, GATA5, SOX17, RERE, KDM5A, ZNF716, KDM5B, RITA1, ZNF786, TRIM27, JADE1, DYRK1B, BEX1, AHR, RNF141, NFATC3, ING3, SREBF1, POLR3C, ZBTB41, HOXA4, PHF21A, ZNF626, ZFX, ZNF789, TOX4, NCK1, JDP2, FOXP4, MIXL1, HOXC4, ZNF524, NCOA4, KDM2A, GLI2, INO80C, ETV4, SERTAD2, EZH2, TCF23, BCL3, HMGA2, HDAC7, BACH1, RING1, CREG1, GPBP1L1, PMS1, TOB1, ZNF253, ZNF703, TGIF2LX, PRDM13, LHX3, RNF168, DUSP26, KLF3, NSD3, ANP32E, GTF2H4, PIAS3, FOXN4, BEND6, ZSCAN21, ZFAT, GABPB1, CBFB, ZNF808, TCF7L1, HES1, DMTF1, BTK, OVOL1, PICALM, TFCP2L1, EPC2, GATAD2B, ARRB1, ZNF217, ZNF671, ZNF597, ACTL6B, ZFP62, TSPYL2, ZNF75D, RWDD3, ZNF432, RFX1, ZNF623, TFAP4, TAF5, CXXC5, ST18, NFATC4, PREB, CSRNP3, ZNF850, ZBTB12, ZNF446, ENG, ANP32A, MBD3, ZXDA, ZNF497, ZFP42, XRN2, ZNF383, TOP1, H1-5, SALL1, ZSCAN4, ZNF525, PRAME, MIDEAS, ZNF33A, GPBP1, HIF3A, ZNF146, MCRS1, FUS, DLX2, PRDM16, NKX2-4, MDFI, NOBOX, PAX5, ZNF548, ZNF250, ZNF596, TRIP11, TEAD1, KANK1, ETV6, ZNF526, XBP1, NIF3L1, MPHOSPH8, IKZF1, HDGF, DNTTIP2, UBTF, KAT2A, ZNF311, N4BP2L2, ZNF277, ZNF675, ESX1, CITED4, EGR1, GLIS1, MRGBP, YAF2, TSHZ2, ZNF567, HOXC8, ARNT2, CRY1, TOB2, FOXR2, ZNF587, EPAS1, LPIN1, CASK, HHEX, PRMT8, CHRAC1, RLIM, NR1H2, INSR, PHOX2B, CIITA, CSNK2A1, ZNF222, ZNF154, TFAP2A, NR1I3, LBH, ELP4, ZNF221, ZNF486, ZNF681, CTBP2, AUTS2, NCOA3, ZIM3, HIF1AN, BRCA1, RALY, ERN1, TCEAL1, HSF1, MTA3, ZBTB34, E2F8, AIM2, ZNF550, TBL1XR1, VENTX, OSR1, ZNF45, OVOL3, NKX2-2, ZNF417, HOXB9, CBX2, MED10, ZNF438, ZNF20, SF1, POU2AF1, HOXA10, TCF19, ZNF454, DMRT2, DSCAM, CREB3L2, ZNF467, TOX, ZKSCAN2, ZNF285, NAB1, ZNF610, HMX2, TPRX1, ZNF740, ZNF260, TAF13, ZNF565, RORC, ZSCAN18, SNX6, TBX20, RNF25, HES7, ZNF174, SMAD6, SOX5, ZBED2, ZNF853, REPIN1, WWP2, CTNND2, SMARCE1, FOXK2, NFXL1, MED20, DR1, SFSWAP, SFMBT2, HDAC2, POU3F2, NEUROD4, PRRX1, TCEAL2, TRIM28, ACTN2, LYL1, MEN1, ZBTB7C, RNF20, FOXM1, RAG1, DAB2, SMURF1, SMARCA4, TCEA1, LHX5, SP3, PARP12, CRTC1, AFF3, ZNF571, CREB5, TPR, CEBPE, MYEF2, SRF, HES3, LBX2, SP1, ZNF232, ZNF704, SYK, ETV5, MYBL1, ETV3L, RNF8, NLK, ZNF44, ZNF593, TBX1, DMRT1, ZNF136, CEBPZ, HELLS, CTDP1, GZF1, TULP2, KLF13, ZNFX1, ZNF771, EMX2, PPRC1, STRAP, PARP10, PSIP1, HNF4A, PCGF6, SETD7, SP8, ZNF234, FOXD4L5, ZBTB8B, BCL11A, JUN, EBF4, RXRA, ZNF772, PHTF1, HOXA5, SGK1, ZCCHC12, MYOG, ZNF714, ZNF558, INO80E, ZNF592, ZNF775, SS18, EZH1, TFEB, CCNC, BLZF1, ALX3, THAP4, NFAT5, EGFR, MED26, CIC, ZNF641, HIPK1, HNF4G, SIX1, PPARA, ZNF202, FIGLA, NFKBIZ, PARP15, BAHCC1, ZNF230, ZNF697, ZNF442, ELOC, ESF1, E2F3, FOXE3, CENPX, CEBPB, PNRC1, VEZF1, ESRRA, ZNF749, L3MBTL4, TBX18, NLRP12, KDM3A, LRIF1, ZNF687, EGLN1, DRGX, HOXC13, SLC19A1, ZNF627, EGR4, SSU72, TCF15, EGLN2, ZNF367, ACTL6A, BRDT, SDR16C5, RHOXF2, FOXE1, ZFP57, NOTCH1, ACTB, EMSY, SETD3, TAB1, ELP2, ZNF827, SMARCA2, ZNF766, HMGB4, WWOX, ZNF48, HSFX1, SMARCD3, BARHL1, ZNF451, EGR2, SOX14, GCM2, THAP3, IRX4, ASCC2, RORA, TAF7L, ZNF426, TXLNG, SIRT6, ZNF304, HOXD13, ZNF517, CDK5, TRRAP, UXT, FOS, ZNF71, EP300, TBX22, ZNF266, PAX1, TCERG1L, CDX4, ORC2, ZNF599, PLK1, HIVEP1, NKX2-1, ZNF652, GBX1, FOXH1, ZNF765, PIAS4, ZNF709, FGFR1, CLOCK, SUPT7L, ZNF676, WDTC1, ZNF148, EYA1, CENPU, ZNF579, SIRT3, ZNF443, ARGLU1, ARID1B, RIPPLY1, FHL5, ADNP, ZSCAN5A, ZNF92, PROX2, ZBTB46, TARBP1, ZBTB20, ZNF487, ZNF735, CDKN1B, NELFE, CBX3, HABP4, LANCL2, THRSP, GABPB2, HLX, ZNF559, STK36, CC2D1A, ZNF121, ZNF235, SOHLH1, RBBP4, ZNF358, BNC2, SFR1, PCGF2, TSC22D2, PLAG1, ZBTB37, ZNF337, ZNF655, HMOX1, PRDM4, ZNF473, LMO2, BLM, ANKRD2, MAEL, ZNF404, SRSF2, ZNF576, DCC, ELF5, ZNF416, ZNF605, SP6, NFATC2IP, ZNF705A, DMBX1, FLII, SCX, TCEAL4, ZNF382, NR1H3, TAL2, CTR9, SIRT5, SLC2A4RG, GABPA, ZNF770, BRCA2, ZNF41, PA2G4, MYCBP2, ZNF572, THAP5, CEBPA, ATOH8, ASH2L, SSRP1, SMARCD1, ZNF665, BEND3, FOXN2, MYT1L, RRN3, CREB3L4, NR1I2, ENO1, CARM1, TFDP1, POLR3F, BRF1, ZNF575, ARHGAP35, RECQL5, SAMD4B, TSC22D3, THAP6, ARX, HIPK3, L3MBTL2, POU5F2, MSGN1, INSM1, BBX, STRN3, PMF1, PMF1-BGLAP, CNOT6L, SIM1, KRABD5, ZNF669, TOX3, MTA1, TRIB1, ZNF160, FHOD1, HNRNPU, HOXB8, NR2F6, ZNF813, STAT3, ZNF441, RFXANK, SKI, SERTAD3, RELA, CCNE1, ERF, SUPT4H1, BRD3, AURKB, ZNF512B, GMEB2, ESRRG, ZNF296, BTN3A3, CBX6, ZNF689, LHX4, IRX1, ZNF691, ZNF488, MDM4, ZNF281, PBXIP1, BAZ1A, TCF24, SAP30, CAVIN1, ZNF208, GTF2A1, TFAM, EN1, DVL3, ZNF274, ZNF566, HOXA6, NELFA, SCRT2, KDM2B, LDB1, FOXQ1, SMARCA5, KCTD1, ZNF10, CTDSP1, ZNF503, MIS18BP1, POU2F1, OTX2, RUNX1, CREBZF, TAL1, POU4F3, ZNF732, ATN1, EBF3, ZIM2, NOC2L, RCOR1, ZNF135, GRHPR, ZNF587B, PARP9, ZNF219, ZSCAN1, ZSCAN31, HTATSF1, NPAS1, EOMES, ELP1, ATF6B, TEAD3, ZNF493, IRF2BPL, BAZ1B, PRMT5, CBX8, SOX10, NRIP2, BNC1, GON4L, WAC, KLF12, PRDM14, PBX2, ZNF543, TCF21, GATA6, CREB1, SSX4, SIX6, PIAS2, SKIC8, CREB3L3, ALPK3, NRL, STAT4, SIN3B, TAF1D, COPS5, FOSL2, NPAS3, ATF5, PLEK, ARID3A, ZNF541, NCOA2, ZNF81, LIN28B, EID2, SIX5, DMRT3, TONSL, ZNF229, ZBED4, E2F6, NR4A2, FEV, THAP1, TGFB1, THAP7, ANKRD30A, NKX6-3, CCNT2, HMGA1, TFAP2B, ZNF644, ZNF385B, PAX9, CREB3L1, ZNF93, ZNF12, ZNF200, HELZ2, CDC73, ONECUT1, RIPK3, HEATR1, ZNF667, CDK1, KMT5B, MEIS3, RUVBL1, PHB1, ZNF536, GLMP, SKOR2, ZNF282, MAK, MLX, SEBOX, TESC, DNAJC2, ZNF28, HOXB7, CHD9, HDAC6, FOXA1, ZNF429, ZNF585B, GTF2H1, ZNF780B, SMARCC2, ZNF233, MAGEA1, ZNF302, FERD3L, ZNF256, FOSB, MYO6, ATF7IP2, TERF2IP, TAF1A, ZNF142, PRRX2, MAGEA2, OTX1, CDYL, KCNIP3, JAZF1, ARID2, KMT2C, MLLT3, ZFHX2, ZNF500, RUNX2, ZSCAN22, ATF7, PRDM15, LRRK2, KDM4D, KAT6A, ZNF326, ZNF83, ZNF615, MED28, LCOR, PLSCR1, C1D, NOTCH2, BCL11B, ZBTB48, RARA, TXN, ISL2, FOXP3, PKNOX1, NPAS4, ZNF471, ZBTB11, CHD7, HOXD10, SIRT7, TEAD4, RBM39, GATAD1, ZKSCAN5, ZNF132, TFAP2C, PROP1, ASCC1, TGS1, PAX4, VGLL3, USF3, BACH2, ELL2, ZNF511, MTF2, MEOX2, ZNF141, POU5F1, CBX4, ZNF679, ZNF175, NFX1, ZNF2, SREBF2, ZFP90, IRF2, MXD1, HDX, TRIM24, ZNF184, HOXC12, ALX4, EVX1, ZNF783, ZNF114, TFDP3, BATF, MYSM1, ATF2, NKX1-1, ETV7, EDF1, HMGB2, AEBP1, PHIP, ID2, TWIST2, ZNF747, ZNF207, ZSCAN10, ZNF544, AIRE, ZHX1, SMAD3, ARHGAP5, MZF1, FOXN1, KDM4C, ZNF736, TBX19, SRA1, TAB3, PURG, MYNN, GMNN, ZNF470, ERCC3, BCOR, NAA15, ZSCAN30, ZNF728, ZNF677, HEY1, STAT5B, SAFB, FOXC1, EPC1, ZNF394, ZMIZ2, ZNF76, BARX1, TBX15, TCF20, ZCCHC18, ZNF585A, KAT5, MEOX1, ZNF138, ZNF705G, ZBTB21, KDM7A, MECOM, ZBED6, CALR, FOXB2, PAGR1, ARID5A, FOXJ2, PIM1, MEF2A, ZNF805, ZNF696, ZNF583, FOXN3, HDAC4, ZNF212, ZNF799, ZNF549, CNBP, ZNF37A, ZNF519, BRD4, POU4F1, KDM1A, MAFB, ZNF117, PQBP1, PABPC1L, MEIOSIN, ZNF844, PBX4, TAF1, HNF1A, ZNF559-ZNF177, FOXD4L3, FOXD4L1, MESP1, GTF2H2C, ATRX, NR1D1, ZNF484, LIN9, ZNF460, ZIC3, BORCS8-MEF2B, CENPA, KLF9, ZNF354A, TFEC, ZNF69, UBP1, NFYA, RBAK, CNOT9, FOXD3, ZNF7, DDX39B, ZNF551, KLF15, FLNA, MYOD1, ZNF267, TADA1, MED12, LRPPRC, FOXP2, ZNF391, TAF4B, ZNF616, NEDD8, NIPBL, GLI3, BDP1, REXO4, CASP8AP2, MTDH, ING1, XIAP, ZNF600, MEAF6, PRDX5, DNMT3B, HOXA13, ZNF563, HNF1B, CITED1, POU3F4, MAGEA2B, DGKQ, ZNF606, NOTCH4, ZNF263, FOXJ3, TRPS1, ELOF1, NKX6-1, CXXC1, ZNF674, HSPA8, ZNF670, NLRP3, SSBP3, HOXC6, GRHL1, RNF6, ZNF625, ZNF845, ATF4, SIVA1, TAF9B, ZSCAN12, IKBKB, RASD1, MEF2D, ZNF764, ZNF431, NME2, ZNF654, HOXB13, PDLIM1, ZMYND8, MORF4L2, BCL6, ING5, ZNF254, ZNF557, ZIC4, FOXO4, IRF9, CTCF, DACH1, ZSCAN2, ZFP92, MMS19, MLLT6, ZNF793, EWSR1, ACTR5, RUVBL2, MED29, TRAPPC2, ARID4A, HES6, ZFHX4, ZNF16, REST, NR3C1, NR3C2, PYCARD, TAF11, ZNF35, PML, SOX2, ZNF99, ATF6, SGF29, BRMS1L, TGIF1, UBTFL1, HES4, TAF5L, CHD6, SMARCAL1, MAF1, TCEAL3, GLI4, CARHSP1, ZNF530, RHOXF1, ZNF777, KDM4B, ZBTB7B, PHF21B, ZNF684, GSX2, KDM4A, HIRA, NANOG, ZNF814, ZKSCAN3, ATF3, RBMX, ZNF880, HESX1, CDX2, NKX2-3, ARGFX, RBBP8, HOXA1, HOXC10, ZNF629, SETD1A, ZNF316, TRAF6, ZNF784, ZNF317, NFKBID, GTF2IRD2, ZNF768, ZNF746, HSF5, ZNF490, NRIP1, ZNF280C, SMAD4, CNOT6, JMJD1C, NFATC1, DPRX, SMAD7, TRIM33, CSDE1, ZNF24, ZNF223, BCL9, ZNF562, ZNF17, HOXC9, CHUK, TAF2, SSX2, ZNF750, ZNF574, PHOX2A, TTF2, SKIL, ZNF527, NCOA6, GRIP1, ZBTB33, INSM2, TADA2A, SCAND1, TCFL5, BMAL2, ZNF280B, ZNF182, EHF, ZEB1, TERF1, SP9, ZNF257, NR2F2, DPY30, SIN3A, ZNF705B, AGO2, ZNF534, UFL1, ZNF609, TENM1, MBD4, FOXD1, UNCX, ZNF334, GTF2I, ELK1, TCEA2, ABRA, ZNF134, KAT6B, PSEN1, MYBL2, ZNF658, SSX1, DLX6, HMX1, ZNF292, TULP3, BASP1, DMRTA1, RARG, ZNF568, DBX2, MED12L, BHLHE41, CALCOCO1, MED13, MNX1, ZNF613, ZNF700, SOX21, CREM, IRF4, SMYD3, RBL1, ZNF224, LRRFIP1, NKX6-2, MESP2, SMARCAD1, ZNF630, PHF2, SOX3, THAP12, ZNF414, ABT1, LCORL, WNT3A, SNAI1, SPAG8, FOXA2, ZNF384, NKAP, POU5F1B, ZNF573, ZSCAN25, DHX9, TAX1BP1, SMAD9, PPHLN1, MED8, ATF7IP, MYB, ZNF496, EGR3, CDK9, AR, ZIC1, RREB1, KDM8, NELFCD, JUNB, HES2, YY1, ZEB2, TBX2, RCOR3, MYCL, HEY2, AFF2, CDK8, ZNF75A, DACH2, ZNF730, RPRD1B, REL, HNRNPC, PARK7, ZNF506, SNAPC4, BSX, TENM2, ZNF586, SENP1, TBP, HOXA3, SIX2, HOXD11, TWIST1, GTF2H2, KMT2B, ARID3C, ASCC3, ZNF415, TP63, ZNF396, FOXI2, EYA2, RNF2, SOX12, PIR, TP53, ITCH, LHX8, NFIB, FOXJ1, TULP1, CHEK2, ZNF101, DOT1L, CCND1, ERBB2, ZNF692, ZFP64, PHF8, SMAD2, CHD8, INO80D, HOXC5, SUB1, ZNF74, ZNF420, ZBTB10, EP400, HOMEZ, SMAD1, SOX4, ZNF439, ZSCAN32, EAF2, TFDP2, FHL3, GATA4, CAMTA1, KLF16, DBX1, PTF1A, MIER3, ZIK1, BHLHE23, TFAP2D, TSG101, MEIS1, RBL2, KLF6, BRD2, IKZF4, PAX8, NR0B1, RHOXF2B, CCNK, RELB, ZNF547, ARHGEF5, GFI1B, ZNF724, ZGLP1, POU4F2, FBP1, ZBTB40, CAMTA2, HSPA1B, TAF8, PIK3R2, WBP2, NHLH1, PHF20, ZNF107, SCMH1, EN2, RLF, CDK2, LEUTX, CRYM, GTF2IRD1, DNMT1, TGIF2, ZBTB35, ZNF595, ZNF264, BMAL1, CHCHD2, SAFB2, CHTOP, BATF2, FHL2, MBTD1, ZNF239, KMT2D, PAXIP1, TBPL1, MDM2, AHRR, ZNF791, SIRT2, STAT1, KLF8, ELL, CREBL2, RCOR2, ZKSCAN1, PARP14, CARF, DEK, ZNF529, ZNF891, DDX54, ZNF577, ZNF248, ZNF773, HOXD1, ZBED5, ZFP82, PIH1D1, H1-2, TLE3, ZNF133, ZNF480, DNAJA3, ZFP36L2, UTP4, EDRF1, SP7, ZNF483, ZNF790, HOXA7, ETV3, NFE2L2, CIRSR, RPRD1A, ZNF682, THOC5, ZNF169, ZNF227, MED22, ANP32B, PEX2, RORB, KDM6A, RBPJ, GTF3A, ZNF518B, PHF12, MLLT10, EMX1, ZNF275, CEBPD, ZNF26, CCDC85B, ZNF782, HCK, ZFP2, MED17, NFE2L3, SUPT3H, ZNF287, PHF10, ANKAR, MXD3, SUMO1, FOXF2, CRTC2, ZNF8, DPPA4, TRIM11, HIPK2, MYC, ZNF582, TEAD2, MYCN, TAF4, PITX3, GATAD2A, NRF1, WDR5, NEUROD6, TBX5, ZNF91, POU2F2, MED27, TCF4, TLX2, ZNF468, CIDEA, ZNF25, HAND2, PRDM11, ZSCAN23, SALL4, HSPA1A, ID1, OSR2, NR4A3, ZNF528, ZNF837, ZNF112, NFKBIA, MAGED1, ZMIZ1, ZNF546, ZNF846, RBCK1, ZNF729, ZNF507, VSX2, TAF6, SUPT5H, PRNP, ZFP14, IRX6, HTATIP2, IKBKG, ZNF829, PAX3, ZNF433, ZNF213, CHD3, TOX2, HSBP1L1, ZNF366, STAT5A, CUX2, TRERF1, JMJD6, GSC
